Gene lists read by software from the paper's tables and supplementary files (Rummagene). Names were converted to human gene symbols, whatever the organism studied; row order is not kept.

Genes (2416): YDJC, VPS13B, HERC5, CNBP, SAT2, GLYCTK, ZNF598, HSPG2, SFI1, TSTD1, HDAC6, CLEC2D, SEMA4B, MRRF, NLK, SMARCD3, AKT1, TOP3B, MED12, SF3B1, ARPC3, ANAPC5, ILKAP, SMC4, RAPGEF3, KLRK1, STAB1, SUPT7L, SRSF5, CCPG1, LMTK1, ZG16B, PKD2, FCSK, DBNL, MAPK15, ZC3H14, HFE, ITGAX, CAMKV, TRMT112, SLC3A2, APOL3, NSG1, TBC1D3C, MBTD1, CD36, GPT, SLC2A3, IFT88, NISCH, NPEPPS, CTU2, AMDHD2, TUBA1A, ABCD4, ANKLE1, THOC6, DCAF11, DNMT1, PRX, ARRDC1, PLPP5, NCAPH2, CARD19, AAMP, DDX19A, HSPA9, MRPS22, REC8, FHOD1, IFFO1, RBM19, PTK7, RPS6KC1, TMEM218, ITPRID2, XPOT, KDM3A, KIZ, MTUS1, ILK, ARL6IP4, IFT22, DDX5, SPACA6, HEMK1, FBXO27, MYH7B, PSMC5, EIF4G1, RPL10, ZNF655, YPEL4, MPIG6B, RBM39, PML, ATG13, RPSA, DTX3, LARP1B, CERS2, TRPV1, PTCH1, UBA5, UBL5, SIPA1L1, GAK, RABGGTA, FMNL1, C1QTNF6, NEK8, ADM, ABCG4, IL17RB, MPDU1, NUP160, ALKBH6, SMOX, APEH, IRF9, NUDT5, SLC22A23, ABCC3, SNRPA1, CASP1, RMC1, SREK1, CCDC90B, CFAP69, NDRG4, SREBF1, PEX1, ISYNA1, SLC5A6, ITFG2, MKNK2, FCHSD1, ZNF317, DYNLL1, N4BP2L2, YBX3, INPP5J, TP53, PAF1, CD151, CAMK2B, NAALADL1, GPATCH2L, ABCA2, GRINA, PLPBP, ATP2A3, POGLUT2, NR1H2, PLCD4, MED25, COMMD4, EPC1, SLC22A5, TXNIP, RHOC, MLX, PAQR6, DRC3, DOCK6, MAP4K1, FLOT1, MCM7, PIGQ, DHRS13, SCLY, PCYT1B, GNL3, TTC5, SETMAR, JMJD8, MACF1, DLG3, GPATCH4, ZNF3, ARFGEF1, L3MBTL2, VPS33B, FBXL6, CYP4F12, ATP5MC1, P2RX1, PHB2, ANXA4, PIP5KL1, APAF1, NCF1, TRIM10, XRCC1, LTC4S, ATP13A2, KLHDC2, PTCD3, PDE4DIP, FGD2, PPP1R12A, CUTA, IMPDH2, PIK3CD, ZBTB21, NDUFAF7, CIZ1, DET1, ZNF154, RPL12, ATR, SNX17, TRAPPC11, GORASP1, TOPBP1, OGG1, TPT1, SLC10A3, NAGS, WDR62, CWC25, SNX22, YIPF3, BPHL, INTS3, DYNC1I2, CEP164, DYNC1LI1, APBB3, NAALAD2, GBP1, FLT4, HNRNPC, WRAP53, SLC25A11, CSTPP1, CCDC57, PLK2, AACS, MAPK8IP3, RASSF7, MYH11, RPS20, UHMK1, DNM1, TTLL3, RANGRF, TRMU, WAC, PILRB, IL12A, ACTMAP, DENND1C, BECN1, ARSA, PAXX, IMP4, NSUN5, RGS1, B9D1, HK1, ACTB, CHRD, LTK, CLMN, NCOR2, NOTCH4, PFDN5, AKR1C1, TECR, MANBA, TAPBPL, ITGA2B, PHKG2, ARAP1, CREBZF, HPS4, LFNG, IPO4, BMAL1, BRPF1, TTC14, SLC29A1, TDG, FUS, KANSL2, CARMIL2, CENPV, ZYX, OCEL1, MAN2A2, HIP1R, PAK6, NR2C1, ELP5, WDR46, EIF3B, HERPUD2, RPS27L, AZU1, PSMD11, THAP7, PSMB8, DPP7, TMEM106A, PHF19, AXIN1, PISD, COP1, ZNF438, CSF3, PFAS, BSDC1, HECTD3, SLU7, WDFY4, SHFL, ORC2, TIMM21, RPL8, TANC1, CHORDC1, ALPK1, C1orf35, NIT2, TUBGCP4, TEPSIN, DGKZ, POT1, EML6, MED15, AP5Z1, CDC23, PSME1, TPR, SLC4A11, NR2C2AP, DGCR2, RAB3IP, ANKRD11, GNPTG, LST1, SHC2, RNF220, MORF4L1, LONP1, DRAP1, CDCA5, TASOR2, TPM2, MAGEA10, ABTB1, MAGIX, CPLANE1, CHD2, DERL3, ARHGEF4, STARD3, VDAC2, TAB3, RPL28, DDX52, LIN37, PARP1, HRAS, ITGB4, KDM3B, CFAP119, SMPD4, MVD, OST4, HEXD, CCDC24, EGFL8, SPATA20, DDX41, NAGA, ABHD17A, FXYD3, KDM5C, CACNB3, ZFAND2B, TMEM59L, POLE3, MAPK3, CLEC16A, TMEM52, ILF3, EPB41L2, GMPR2, TPP1, TSNAXIP1, FDX2, CLPP, IDH3G, ELOB, ACP5, UNC93B1, IFI30, RMP64, NPEPL1, CD247, EXOC3, PPP2R1B, UNC50, DPH7, NELFE, RPS27, FARSA, TNXB, ARMH1, CAD, OS9, NEK9, TMEM150A, NECAP2, DHX37, KCNAB3, CASP2, NRBP2, MOGS, SART1, NDUFS2, IFRD2, TMEM175, ASL, NECAB3, AFTPH, PIGS, ABHD11, ADAMTS1, GBP5, ITGA7, ARHGAP23, ANKRD13D, FN1, MCF2L2, EFHC1, FXYD1, EML2, ADGRB2, COMMD3, PPIA, KCNK7, SPOCD1, RMND5B, SETDB1, RBM3, PIANP, SLC39A9, BICD2, LCN2, IZUMO4, ZNF311, ARMC10, MMS22L, HCFC1R1, HMGN2, TGOLN2, TMEM41B, ADCK5, OSGEP, ZFC3H1, PPIL2, PARP9, CTSA, HNRNPA1, SPTAN1, MGAT4B, TBC1D25, SPINT2, EIF3D, HDAC1, MATR3, WDR19, SRP14, ST3GAL1, TCEAL4, FTSJ1, SLC33A2, IBTK, PPME1, PPP2CB, A2M, BRD1, RFC5, MCM10, CD55, GNAS, RTF2, SLC2A11, RPRD1A, CD46, MOV10, ZSCAN25, CRELD1, RELT, SLC27A1, TIMM17B, ADARB1, ZZZ3, PEAR1, DPF1, IRF5, ICAM3, TRAF4, ENOSF1, MAPK7, EIF1, TERF2, PSMD2, TMEM161A, F11R, ESPL1, CTC1, USHBP1, GALE, NUP35, RASSF4, NFE2L1, BCKDHA, IGSF9, TMEM79, TNFRSF25, CPSF1, FDXR, FCGRT, PKN1, ANXA6, PDPR, MROH1, FXR1, SLC4A1, NME4, EIF3G, CXXC1, AVIL, ZNF692, TLCD3A, CCDC78, DNASE1, SYMPK, ZNF691, ZBTB17, UNC13D, HMGA1, UROD, HTT, PLD3, NUCB1, ACTR3, GDI2, MLXIP, APBA3, GGT1, MDK, RNF126, CLN3, ARRDC2, CARD8, GALK1, MICU2, HNRNPD, NTRK1, SAP30BP, MLF2, MAF1, ZFPL1, ANKHD1-EIF4EBP3, EXOC3L1, RAB26, POLK, PIDD1, PITRM1, PRAM1, PLPPR3, CTPS1, CLTCL1, DMTN, CDC42SE1, MARF1, SMYD2, DCLRE1B, RPL38, HDAC3, SLC26A6, LPCAT3, RAP1GAP, TNRC6A, EIF5A, PMM2, MMP11, ETHE1, PBXIP1, INTS6, NR1H3, DENND4C, RAB24, MRPL4, SYNE4, CAPRIN2, CLEC4M, PKD1, ITSN2, PCYT2, MAPKBP1, PSMD12, DENND5A, ANKZF1, NCAPG2, ZNF577, WDR55, MUTYH, DYRK1B, CPB1, BTN3A3, NT5DC4, PCCB, MRPL55, EEIG1, ABHD14B, SLC25A35, TCOF1, CATSPERG, CLK3, LIG3, PLD2, SLC11A1, TUBB6, PIAS3, BCL2L11, CCDC157, CACNA2D2, SSBP4, DYNC1H1, EFNA1, SLC18A2, SLC43A2, PCK2, ADCY3, PFKL, USP16, TBL3, SIRT7, RPL37A, RPAP1, ROMO1, PPP2R2A, MICAL1, DXO, RINL, HSP90B1, NCKAP5L, UBE2Q1, ALKBH2, PGAP1, VCP, CDC45, RGS11, CCDC14, EFCAB7, TRABD, WBP1, MCAM, RASGRP2, NSD1, CARD9, UGP2, MAT2A, ADCY4, CPNE3, CCS, PSMA1, CETN2, ADAMTS10, HDLBP, CD79A, TACO1, MPHOSPH8, OSBPL7, GGA3, TAF6, TBCA, DGKA, CFAP298, CPT1B, ATG16L1, RPL31, ZNF76, HPN, AKR1B1, SYTL1, DHPS, KRT17, TTC23, SAMD9L, TRAPPC2L, FES, RPL4, TRIM45, MYO7A, TSPAN4, SLC6A9, WBP2, NPHP3, VAMP1, MLST8, CHKB, TYROBP, PTBP1, CAMKK1, TSLIG2, PLXNB1, CHD6, SULT1A2, MBD1, TMEM259, RNF213, LSR, RPLP0, METTL25B, GGH, NKG7, PPFIBP2, COPS5, ACD, SNX32, SPAG5, PLEKHG3, ZNF34, RAB37, SASS6, GTF3C2, FANCI, NSMF, SAMD8, HACL2, HTN1, DDX11, PPFIA3, TDRD10, DNAJB2, SLC2A4RG, TUBGCP6, HARS2, NOP16, NSMAF, MSTO1, SGSM2, NOL3, SRRM2, ZNF266, FAABTP, ALOX15B, TMEM234, DEDD, FANK1, UNC119, OBSL1, MAP2K7, PLSCR1, EIF2B5, SLC35B1, ISCU, MAGOHB, SHPRH, PIGH, FASTKD4, LCN10, LDHD, KAT8, ACSM1, MX1, FNBP1L, METTL23, RUSC1, ACTR10, TBC1D20, FOXP3, DUOX2, RC3H2, DFFB, BIN2, ZNF286A, ADD1, GTPBP2, RETREG2, METTL22, ILF2, EZH2, SNRPE, IDI1, CSNK1G2, XAF1, HLA-G, TKFC, ADAM32, ALS2CL, ZCCHC8, MED17, LILRB2, CYB5A, HSH2D, RBBP7, PMFBP1, ACTG1, STK11, CCER2, SRRM1, TAP1, ASXL1, CUEDC1, CAPN12, EFEMP2, CYB5R2, SLC2A6, CLCN3, COMP, ECI2, POLR1C, RPS9, PPP5C, GCGR, SOCS2, MED8, KLHL21, PPP4C, TLN2, RACK1, TM4SF1, LTA, KRT73, IL17RC, MT1H, VPS28, MIIP, ASTN2, SSRP1, NUCLEOLIN, TJAP1, MTF2, SENP3, ALDH4A1, UPF1, LEMD2, NMT2, UBXN6, ARHGDIA, CDCA3, E4F1, TPM3, SHMT2, HOOK2, OVGP1, BRD3OS, MRNIP, R3HDM4, CLK1, FBRSL1, OTOF, ECM1, CFAP157, DDX46, GATD1, PCBP4, CALCOCO1, GRN, ULK3, CARM1, HCFC1, GGA2, NUDT17, PDXDC1, DENND6B, PRPF31, SELENOM, TMEM191C, HERPUD1, MTMR1, LIME1, HSD11B1L, RNPC3, PSD4, NUP62, CARS2, DDX51, TMEM222, FTSJ3, SYNE3, UBE2D3, FZR1, BTN3A1, GPC1, RNF167, PRRT3, TUBA4A, VPS26C, UCK1, KAZN, CDK20, DHRS1, MAP2K2, POP5, EDC4, GRSF1, RPS4X, SKIC2, SBF1, COL3A1, CSF1, LZTR1, RASL10A, ARHGEF18, LSS, ACAD8, PSME2, AMHR2, DDIT3, STIL, AGER, TRIM6, TSEN2, CASP4, POMZP3, TRIM14, NLRC5, CANT1, AQP10, GPAA1, FLNA, SBNO2, VWCE, BAIAP3, EXOSC9, NADSYN1, HSF1, H3-3B, NLRC3, EIF3M, PICK1, OTUD5, NACA, PQBP1, POLR3C, VPS16, NIP7, E2F4, LRRC57, CDK4, GON4L, LDAF1, STX10, TUBA1B, SERAC1, BBS2, WWP2, ERICH1, STX4, LGALS1, HGS, EMG1, CYP4F2, SLC7A6, ARL2, PDCD2L, STXBP2, NCR3, MBD6, CCT8, P3H1, POMT1, RPL7A, PWP2, SSH3, GPD2, ST7L, PDE1B, RBCK1, PTTG1, RAB11FIP1, ZKSCAN1, C4B, CEP350, SNCB, CDCA2, MTCH1, MAN2B1, ECHDC2, EPN3, RNF181, ZNF653, ZC3H18, ASIC3, MICAL2, LGALS9, UBXN4, CCNB2, CSF3R, DPP3, MIB2, OCIAD2, PPIE, GNB2, JMJD7-PLA2G4B, PPP1R16A, HIRIP3, EED, HLA-C, ARHGEF40, RELA, CCDC180, DUS1L, CDC37, IRF3, MKRN1, TSPAN1, USP34, CYB5D1, ELMO2, METTL4, NELFCD, ZNF276, CKB, CERS4, TNS2, NPRL2, DHX8, CBLB, OXA1L, CFAP410, POMGNT1, CHMP2A, PA2G4, PITPNM1, ARL8A, WDR81, NECAP1, FZD6, LIMD2, LRRC46, DBN1, WHR1, DNAJA3, RPS3, REV1, ECSIT, LGALS4, DNAH10, DCTN2, FAM219B, CCDC28B, ARFGAP1, RUVBL2, SH2D3A, TRIM41, ENO2, RNH1, TFPI, TTC19, CDK18, SLC35A5, SCRIB, MPV17, MYBBP1A, ZNF10, ALDH16A1, CAPN1, C2CD2L, PRR5, BCKDK, CLUH, NARF, HYI, MOCS2, TATDN1, ABHD16A, PLEKHG4, SLC17A3, BHLHE40, ZDHHC23, PRPF39, GNG5, TMX2, NOTUM, MPP2, BEST1, PHIP, PTPN7, IL32, ZNF383, ATAD3B, LY6G6D, AMT, MITD1, PRRC2A, MAN2C1, CORO1A, GTPBP4, XPO1, DPEP1, RAD54L2, QKI, TCF25, LGI4, ADCY6, CYP27B1, CAPN11, DDX24, MTX1, OAZ1, TRMT1, MANSC1, EXOC7, F12, UBA52, HSF4, DLG1, TTC21A, FIBP, ZNF385A, H2AZ1, SLC17A9, SRSF1, STMN1, SLC25A37, TRIM22, ZMYM5, TGFB1I1, TIMELESS, UNC45A, ECH1, DDX17, RBM6, PNKP, PAN2, MED23, ERCC2, DHRS4L2, MFN1, SELENBP1, PFKM, METTL2B, ZMYND15, DDX47, SPNS2, CMYA5, TRIP10, SEC13, GNB3, HAUS5, HLA-DOA, ATAT1, MAGED1, PHF7, ADGRG5, RHBDF2, STRIP1, PLXNB3, METTL3, HAGHL, ABCB6, ELMOD3, PORCN, RIN3, SNX21, PRR11, CHCHD7, CYP21A2, LDAH, RPL14, TPPP3, EPS8L2, FAM131B, TBC1D10A, ADHFE1, DALRD3, ORMDL1, CCDC183, GMPPA, RPS6KL1, AASS, TMED9, TRNAU1AP, CSRP1, DOCK8, ALG10, MYRF, PODXL, PDZD11, ATOSB, XPNPEP1, IL1B, RASAL3, PRP4K, SZT2, ANO7, LIMS2, PPP1R7, NGDN, CEP170, BTBD19, SOD2, STAT5B, CCDC88A, BRD2, PELP1, PDE4A, POLM, RAN, RSRP1, SEMA3B, KMT2C, STARD9, SUGP2, DCTN1, FAHD2A, ENDOV, PRG2, PLEKHH2, HDGF, NICN1, AGPAT4, SELENOS, STX16, ARHGAP45, CRACR2B, NID2, NEURL4, LMO2, METTL17, TFEC, COPS3, TINAGL1, CNKSR1, NDEL1, SHKBP1, GSDMB, ITIH4, U2AF1L4, FBXW5, COPG1, RBM25, CTSF, TNFAIP2, SFT2D1, FYCO1, PRMT5, SEC14L1, INTS11, TONSL, CBS, CYTH4, CCAR2, NIT1, ESPN, PTPRM, FBXW12, GTF2H4, MAGED2, SKIL, LMLN, TSPAN32, CD276, AUP1, GRK2, CCNL2, CXorf38, PMEL, DDAH2, TRPM7, MSRB1, GLG1, VIM, XAB2, HAX1, GGNBP2, CKAP2L, IL2RG, ALDH3A1, USP2, STX18, DHRS2, CDK16, PPM1F, ACP2, DNAJC4, PHF12, RPS6KB1, CLU, RNF185, STAR, MFSD2A, RPS7, BAP1, POR, IFT140, KIF22, MPPE1, P2RX4, ELAC2, CREBRF, C8G, NAPRT, AP3D1, HMGXB3, SIRT2, CELF2, NLRP1, GBGT1, FLII, VPS51, STK25, PIEZO1, MLKL, FSAF1, PDLIM4, EPHB6, PABPC4, NOP2, MAP3K12, TRMT2B, VARS2, SULF2, HNRNPH1, TPRN, ROBO3, PDGFC, DHX57, MRPL20, BTF3, MYO15B, HTRA2, LRP1, DCXR, ERCC3, MAP3K7, CPNE1, ALDH3B1, HEMK2, RNF207, SDC3, UBR1, INTS6L, PSMC4, B4GALNT1, ANK1, GPS1, ACCS, CAPG, PTPRF, SETD4, COLEC12, BLTP2, LLGL1, SCAMP2, RGL2, CTSG, HDAC10, SCYL1, UQCRC1, POLL, RBM45, YIF1B, TCIRG1, ANKRD13B, YBX2, NPIPA1, MYO1G, GTF2H2C, ITGAL, AIM2, CLCN7, RPS16, RPS18, DRC4, ABCG1, PDZD7, CYP4V2, RAD52, RAD23A, COL25A1, DHX38, TMEM184A, KATNB1, SELENOP, BMI1, WDR6, AIRE, MRPS7, DCUN1D4, DSN1, DNAJC11, CYP1A1, RHBDF1, TAF9B, TRIM28, GET4, IL11RA, MT1E, ZDHHC5, ZNF446, IFI16, MRPL28, PTGES2, ARMCX6, HSPE1, NAA10, CNST, AIF1, ANO9, MAMDC4, C1D, HELLS, TIAL1, L3MBTL1, JUP, WDTC1, PAX6, PRIM1, HLA-DOB, NFKBID, RPS11, FASTK, BTBD3, DZIP3, RSKR, SRA1, LRCH4, UCKL1, TMUB2, CFAP20, MOK, RBM5, TNFRSF10B, THADA, SLC4A2, CDK2, RASAL1, ACAD11, PPM1M, OSCAR, KIAA1671, AICDA, SERHL2, HLA-F, GSTK1, TTC31, FGFR1, NAGK, PLEKHG5, EBF4, CD300A, IDH3A, FAF2, LPCAT4, NPC1, OSGEPL1, JAML, TMEM33, TTC8, SEC14L2, BCO2, STARD3NL, ACAD9, ZFYVE19, RASGRP4, LMNA, NDUFS7, ZNF232, FNDC4, RPGR, PHYHD1, AKNA, RNPEPL1, ZGPAT, TNNT2, CARS1, CFP, GDI1, POLR3GL, TLE2, RPL13A, SNRNP25, ALDH1L1, SLC52A2, IQGAP3, ZWINT, KRT8, PIGO, PHLDB1, BRD9, PHF6, EWSR1, ARHGAP21, FBXO8, HLA-DMA, ATP1A3, RBMX, NEIL1, DNAH1, C1R, MZF1, ASPSCR1, EEF2KMT, OTUB1, MIF4GD, CRIP2, ING4, PLCB2, NEMF, CDK5RAP3, EMD, CCDC159, PTGS2, PUS7L, LAMB2, FAH, HMGN1, TRIM66, MYO18A, RABGGTB, PHF1, TCAIM, NR4A2, HSDL1, BACC1, ABCB8, MUS81, CC2D1B, NCF4, RBM41, PTPRS, PTPN6, WDR12, MAT2B, R3HCC1, RPL10A, RGL3, EIF4G2, MSL1, NSMCE1, SLC38A7, VPS37A, CENPT, INVS, BAX, NT5DC2, HDAC7, GAS2L1, NDUFV1, NFATC4, PSMB9, PTPN18, CD72, CEP95, ATG9A, GTF2H2, BCLAF1, P4HA2, ABCC5, EPN2, NAPA, WDR70, DUS3L, CFH, ITGB1BP1, TMEM116, NF1, AP1M2, ACVR2B, VPS13D, USP5, SETD6, MECR, REX1BD, AP4M1, ZMIZ2, TBK1, IRF7, USP20, RBM33, ACTR1B, THBS1, RGS12, C14orf93, EPOR, RENBP, NAT9, VMA12, BCS1L, TRIM27, PLA2G2A, GBP3, PGGHG, SH3TC1, MED16, ASCC2, FBXO7, CALM3, TPCN1, TNFRSF14, RAD51D, IRAG2, HAUS7, SEC24C, IKBKB, MTMR11, ATF4, OPLAH, PIH1D1, SPAG4, FBXO9, PSMC3IP, MAEA, HNRNPM, TGFBI, RPS15, RPAIN, PRPF40B, ABL2, PER1, PPOX, MST1, ITGA5, PLAGL1, FUT1, ARTN, PLEKHN1, SLC20A1, DPP9, P4HTM, EME2, STRC, ANKMY1, MYL6, ANXA5, RRP8, NPM2, TREX1, RECQL, ETV2, SLC41A3, ARHGAP4, NUP88, DUOXA2, KLHDC4, MTO1, LARGE2, IFT172, TINF2, LAIR1, C1QTNF12, PLCD1, UBXN1, TSPAN17, BRMS1, RNASEK, TPSAB1, CSNK1D, SIMC1, NUDT22, ALOX15, ARL16, GIGYF1, RPL30, CEACAM19, VPS39, MRPL38, COX4I1, MCM9, HLA-A, PIK3C2B, ATP7B, ATP5F1D, MYO1F, RPP30, ADAMTS7, NCKIPSD, EEF1A1, DDR1, SSX2IP, GBA1, FAM133B, ZNF649, QTRT1, TRPT1, SLC35H1, PDCD6, TOGARAM2, PLA2G4B, MFF, MFAP2, PHPT1, UFD1, ESYT3, NABP2, PNP, CROCC, ITSN1, RGP1, DECR2, TRAPPC4, FBF1, HNRNPH3, BUD23, WDR24, KRTCAP2, PRC1, GSAP, LMF2, THOP1, CCDC9B, KRT13, ABCC10, ZNF181, PTPRN, DBF4B, SHISA5, POMT2, C21orf58, AQR, MICALL2, PREX1, USP42, INO80E, PCSK7, GLYR1, SCARF1, CCDC17, COQ8B, C8orf58, LRTOMT, RNF123, PPP1R8, UBQLN1, ATXN7L2, PTMA, ATG16L2, MPDZ, ANKRD54, AMBRA1, CARMIL3, ARID5A, AKT2, ETV4, NUBP2, STARD5, NFKBIA, DHX9, DCAF7, COQ8A, B4GALT3, ZSWIM8, CTDNEP1, LEMD3, RPL17, WDR74, EML3, MRPL2, LTA4H, EXOSC2, ERBB3, PYCR1, HSPA8, FAHD2B, GPS2, SLC25A14, MCRS1, GMPPB, RPS6KB2, PHAF1, PCIF1, APEX1, RRM2, AEBP1, UAP1L1, PGAP3, ZBED11, RIOK1, AQP3, RPL18, PNCK, PSMB10, GLT8D1, KRT18, NMRAL1, VEPH1, SLC25A1, CXCL3, ZBTB35, SETD5, LRWD1, RLIG1, ALAD, NDUFA10, TMEM91, GPX4, CLK2, ZMYM2, TTC3, PNPLA6, VILL, DNAJB12, P2RX6, RPLP1, CCNK, TRMT13, NCAPD2, NDUFS3, HMG20B, REPS1, TIMCC, IRAK1, BID, TSEN54, ZNF333, ALDOA, CSK, NBEAL2, HARS1, NAPEPLD, PSRC1, CHCHD5, AAAS, NOL8, RFNG, KDM2B, CDC16, FAM135A, RPL18A, KIAA1217, TRMT6, NOL11, GCA, AKAP8L, YJU2B, GSTZ1, RANBP3, MAP4K2, CHTF18, STOML2, RPL9, COQ6, MMS19, TM7SF2, KLHL35, GOLGA2, ATP11A, RPS2, DCTN3, DENND4B, CLEC12A, GDPD3, SIRT6, GCDH, DAPK1, TCEA2, SLC44A2, EHMT2, C6orf136, LUC7L, ESYT1, ZNF7, COL9A2, TMEM80, HLA-B, CREB3, DMAC2, NOC3L, ARHGAP33, MLXIPL, ZDHHC13, ITGA10, TMEM147, POGZ, ZNF517, CPSF7, SNX16, B4GALNT4, POLR2I, ZSWIM7, KLC2, SMARCC2, ZNF226, CIAO1, SNAP23, RSRC2, ANKRD52, NAA40, RNF40, AHCY, NT5C, MAP7D1, UCHL1, NOP53, LTBR, PSMC1, KTN1, CD37, VARS1, CREB3L4, DDX55, RREB1, EXOSC10, PPP1CA, ANKS3, SF3A2, CNPPD1, PAPOLG, CIRBP, GUK1, NME3, GSTP1, GPAT4, GATD3, ABCA7, EIF2A, RAD17, SLC25A45, ACBD4, MRPL52, TRIM16, SSC5D, YIF1A, FAM50A, SAFB, TMEM176A, HSD17B4, SGK1, ARHGAP35, COPS6, TMEM141, SLC25A3, CYTH2, TMEM138, PSMA4, CYP2W1, TSPYL2, AKR1C2, CNTROB, EIF2B4, PACS2, SIGMAR1, ATG4D, RIOK3, PSMD13, DPY19L3, GRHL1, SLC6A19, ARF1, TMEM120A, PPP1R12C, EIF6, SSR4, PSMD4, CWC15, DUT, PPP1R35, SIPA1, RBM8A, WDR45, TNK1, COQ7, DEPDC1, NEDD1, LLGL2, RAVER1, TAF1C, SSR2, PNPLA7, KRIT1, SNX15, USP21, DCAF13, RPS28, LYPD3, TRAPPC6B, ANKRD28, CDC40, AP1G1, RHPN1, RNF214, RTBDN, RAB34, SIGLEC10, CSAG1, ERI1, UBE2V1, BDH2, SLC22A16, CELSR3, PDIA2, SLC52A3, FAM174C, GSDMD, MS4A6A, SLC9A5, ZNF264, NPHP4, RPS15A, BBS1, ATXN2L, KAT6B, RCCD1, SHE, NUMA1, TYMP, PRKAG1, TFR2, GIT1, CEP192, OXSM, PDHB, DVL2, DPH1, USF2, TNS1, SRSF7, COMTD1, ARAP3, SUN1, NAA25, APC2, C1orf174, CC2D1A, DEF8, EGLN2, NCK1, COL7A1, PMM1, SLC75A1, MYD88, FCGR2B, CCDC88B, WDR83, SEC31B, STAT6, PSMB4, IFT27, EIF4A2, FXYD5, PSMD8, POLD1, BRF1, CD6, P2RX7, ZNF12, GADD45B, EOGT, PGAP2, PLEKHJ1, ZFYVE26, CDCA7, NUDT8, COMMD7, S100A13, FKRP, GNLY, SLC25A39, POFUT2, AP1G2, PRKCSH, C1orf159, TMEM208, PABPC1, CYB5R1, MOB2, KANK1, SUPT6H, GSS, TMC8, MEN1, MCOLN1, PPFIA4, RRAS, SLFN13, CASKIN2, NXF1, NOL12, GALT, CD164, FHIP2B, COL20A1, NAGPA, PRICKLE4, CHID1, SLC12A4, GMIP, EIF4A1, USE1, DNHD1, RPL13, RNF44, ARHGEF1, HEXA, RPS26, PRR14, ZNF711, SF1, MFSD2B, TPM1, SLAIN2, DDX39B, NKTR, EFCAB12, DRC12, ALDH3A2, DDX23, MNMIP1, MAP3K6, HAAO, ZNF789, DRG2, B2M, NDUFB10, TRO, STK16, NPR2, SPIN2B, VPS52, CHRNB1, LAMP1, TMC6, WRAP73, SARM1, CIITA, RELB, SYVN1, TRIM69, EXOSC8, RPS27A, RPP21, ACAA1, SMTN, CPNE2, TROAP, CNOT3, RGS2, OGT, NR2C2, CCHCR1, WDR90, FAAH, PCSK4, SPEF2, NKIRAS2, RALGDS, CASC3, SLX4, GFUS, CCDC150, HCN3, UBE2T, TAMM41, KIF18B, MAPK12, TSLIG3C, LDLRAP1, PCBP2, QRICH1, GTPBP3, INTS8, DMKN, CDK10, ADA, ACADVL, GABARAPL1, ABCF3, PIP4P1, PREB, U2AF1, FKBP2, GMFG, MINK1, CHD4, RABL6, LMNTD2, GRM4, NOSIP, CDIPT, PIK3R5, MYO9B, KLF8, TOX4, RRP12, CTSW, KCNN4, BCL3, ADGRE2, APBB1, EEF1D, ATG4B, NBPF9, ZNF300, MED22, MOSPD3, DDX39A, SH3BP2, MRPS18A, ADAM8, TRAF3IP3, CDK11A, MTG1, SMARCE1, HELZ2, NXF3, ARHGAP9, RIPOR1, ARHGAP30, ZDHHC4, MTA1, SPSB3, POLR2G, CD74, MAP3K1, ZNF160, TRAF5, RPL3, TSSC4, TAF1D, SUOX, LRRC41, TBC1D10C, STAT2, SYNM, PI4KA, CALB1, DVL3, MDP1, SH3TC2, COASY, ZNF593, FADS3, CCNDBP1, A1BG, BRAT1, RCHY1, JTB, AMZ2, AP2A1, HMBS, ZNF419, ICOSLG, WDR97, TSPAN31, CYBA, UBXN11, BTN3A2, DDX18, SYNE1, USP14, CACNA2D3, BIRC5, PYCR2, TRA2A, PCYT1A, POLR2J3, TRPM4, SORBS3, FLAD1, STAG3, IFI44, ARHGAP27, MAU2, VPS11, EPCAM, TFAP4, KMT2D, IFT80, IFT43, SUN2, WDR11, DPM2, CHTOP, MYL6B, NT5C3B, CYP4F3, EIF5, PPM1J, FBL, DDX27, NKAPD1, SPEG, NARS1, ATPAF2, DGAT1, CFB, BIRC2, MCM3AP, CELSR2, PLK3, VWA7, DPAGT1, STING1, RAB4B, TAF15, ATP13A1, ZMYM3, PNPLA2, TMEM94, PNISR, KLK1, PLXNB2, PNPT1, GTF3C1, MAD2L2, TMEM25, NDRG2, CENATAC, DDX56, EPSTI1, RPL23, GBA2, LYPLA2, STRN4, SPRYD3, GOLGA8G, USP39, ZFAND1, USP15, SGSM3, CLPTM1L, PIN1, CRTC2, ATP6V0B, SPHK1, THOC1, CD274, ARMC5, PLOD3, RUNDC3A, NONO, DUSP28, PINK1, TMEM107, RHOT2, EFTUD2, MMAB, CAPN10, KCP, PLEKHA1, DCAF15, RWDD2B, CD82, KRI1, SPATA7, BAZ2A, NGLY1, USP11, MMP23B, KCNH2, HYOU1, RANBP1, NUP54, RPS21, COG2, RELL2, TCF4, TIE1, COQ10A, NUP85, SIDT2, LZTFL1, UQCRQ, ARF5, DGCR8, ZFP69B, SCARB1, SLC37A4, CCDC136, EPS8L1, CLIC3, DNAJC2, G6PC3, FLNB, SSB, FXYD7, TMTC4, LAT, SLC37A2, SCNN1D, NLRP2, TEKT2, KMT5C, FGD3, STK40, GOLGA8B, GAPDH, CUL9, GTF2F1, EME1, CYB5R5, TEDC2, WDR73, TCF3, PRRG2, COG4, IDH3B, MTA2, MED13L, CLK4, TRIM33, PRMT2, IFT122, MDGA1, RAD9A, ELOVL1, FTH1, CCDC125, STUB1, PRAME, CAPN2, OGFOD2, MROH6, COL9A3
Column: HEM3-9-e70225-s005.xlsx-Figure_1A_SET-2-Unnamed_2

Paper: PMC12439484 (part 2 of 4)
